Gene lists read by software from the paper's tables and supplementary files (Rummagene). Names were converted to human gene symbols, whatever the organism studied; row order is not kept.

Genes (6): ATM CDKN2A ERCC5 OCA2 SLC45A2 TYR
Column: cancers-10-00096.nxml--Gene
Caption: intronic or intragenomic regions were excluded because our data was derived from exome sequencing. **Table 2**  Germ-line single nucleotide polymorphisms (SNPs) putatively associated with melanoma, based on genome-wide association studies (GWAS) and MelGene databasesATMCDKN2ASLC45A2ERCC5OCA2TYR

Paper: PMC5923351
